Paper: PMC5217269
Gene lists read by software from the paper's tables and supplementary files (Rummagene). Names were converted to human gene symbols, whatever the organism studied; row order is not kept.

Column: 12864_2016_3390_MOESM4_ESM.xlsx-LPSeffect-gene_name
Genes (1163): A2ML1 AARS1 ABCA1 ABCA10 ABCA6 ABCA9 ABCC4 ABCC6 ABCD4 ABHD11 ABI3 ABLIM1 ABR ABTB3 ACACB ACAT2 ACLY ACOX3 ACSF3 ACVRL1 ADAM15 ADAM19 ADAM28 ADAR ADCY10 ADCY4 ADGRG6 ADIPOR1 ADISSP ADORA1 ADRM1 AGAP3 AGL AGO4 AGTPBP1 AHCYL2 AHNAK AIG1 AK3 AKR1A1 ALAD ALCAM ALDH1A1 ALDH1A2 ALDH1L2 ALDH3A1 ALDH3A2 ALOX5AP AMIGO1 ANKLE1 ANKRD2 ANKRD34B AP1S2 APBB1IP APMAP APOE APP AQP9 ARF5 ARFIP1 ARFIP2 ARHGAP17 ARHGAP18 ARHGAP22 ARHGAP39 ARHGAP6 ARHGAP9 ARHGEF3 ARID4A ARID5A ARL6IP5 ARPC5L ARRB1 ARRDC3 ARRDC4 ARSG ARSJ ASGR2 ASPA ASPHD1 ASXL1 ATAD1 ATP10B ATP2A2 ATP5MC3 ATP8B1 ATP8B4 ATXN7L3 AVIL AXL AZI2 B3GLCT B3GNT3 B4GALT3 BAIAP3 BATF3 BCAS1 BCAT1 BCL2L11 BCL2L2 BCL3 BCL7B BEND3 BHLHE40 BHMT2 BIN1 BIN2 BIRC3 BLOC1S2 BMP1 BRCA2 BRI3BP BTG1 BTG3 C1QA C1QB C1QC C2CD5 C3orf70 C4orf33 C6orf62 CA2 CACNA1H CACNB2 CADM1 CALCRL CALM3 CALML4 CALY CAMK1D CAMKK1 CAPN3 CARMIL1 CASK CASP7 CASZ1 CBX2 CBX7 CCAR2 CCDC24 CCDC40 CCDC80 CCL17 CCL19 CCL22 CCL5 CCND3 CCNY CCR6 CCR7 CCSAP CD109 CD160 CD1D CD200 CD207 CD226 CD276 CD28 CD36 CD3D CD44 CD47 CD48 CD5L CD69 CDADC1 CDC25B CDC37L1 CDC42BPG CDC42EP3 CDCA5 CDH5 CDK2AP2 CDKL2 CDYL2 CEMIP CENPF CENPS-CORT CEP120 CEP162 CEP43 CEP83 CFAP161 CFAP36 CFAP57 CFP CGA CGAS CGNL1 CHD4 CHD5 CHD9 CHDH CHKA CHPT1 CHRNA3 CHRNA9 CHST12 CHTF18 CIMAP3 CIPC CKB CLDN12 CLDN23 CLDN4 CLEC1A CLEC6A CLEC7A CLEC9A CLIC5 CLMB CLTA CLYBL CNOT10 CNP COL11A2 COL19A1 COL4A1 COL6A3 COL7A1 COLGALT1 COMTD1 COPG2 COQ10B COQ8A COX10 CPLX3 CPM CPNE2 CPVL CRACR2B CREM CRTAP CRTC2 CRYL1 CSF1 CSF1R CSF2RA CSF3 CSNK1G3 CSPG5 CSRP3 CTBP2 CTDSP1 CTDSP2 CTNNB1 CTSF CTSK CTSL CTTNBP2NL CXCL17 CXCL2 CXCL6 CXCL8 CXCR6 CYBB CYP1B1 CYP2S1 CYSLTR2 CYTH3 CYTIP DAAM1 DAGLA DBP DCLK2 DCTN2 DDX1 DDX23 DECR2 DENND1A DENND2C DENND3 DENND4B DENND5A DERL1 DGKG DGKH DGKZ DHRS9 DIPK2A DLL1 DLL4 DNAAF11 DNAI4 DNAJB13 DNAJC5 DNAJC7 DNASE1L3 DNM1 DNMT1 DOK2 DPY19L3 DPYSL4 DRAP1 DSC2 DTX3L DUSP16 DUSP7 DYNLT5 DYRK1B DYRK2 E2F8 EBI3 EEA1 EFHB EFTUD2 EGFL6 EGR1 EGR2 EHF EHHADH EIF2AK2 EIF2D EIF4ENIF1 ELK3 ELL2 ELMO2 EML4 EMP3 ENAH ENOSF1 ENPP4 ENPP6 ENSA ENTPD3 EPOP EPS8 ERAP2 ERP29 ESRRA ETS2 ETV1 ETV5 EVI2B EVI5 EXT1 F2RL1 F3 FABP4 FAM117A FAM117B FAM135A FAM149A FAM151B FAM171A1 FAM20C FAM3B FAM3C FAM91A1 FANCA FAR1 FBH1 FBP1 FBXL20 FBXO7 FCGBP FCGRT FCHSD2 FGD5 FGFR1 FGGY FGL2 FHOD1 FILIP1L FMO5 FN1 FOS FOXO4 FRMD4A FRMPD4 FST FTCDNL1 FUBP1 FXYD5 FZD1 FZD3 G0S2 GAB1 GAB4 GADD45G GAK GALC GALNT11 GAMT GCA GCLC GDPD3 GEM GEMIN4 GEMIN8 GIT2 GJA1 GJC1 GK5 GLB1 GLIS2 GLRX GM2A GMEB1 GMPR2 GNA12 GNG7 GNGT2 GPA33 GPAM GPCPD1 GPIHBP1 GPM6B GPR157 GPR171 GPR176 GPR34 GPR35 GPR65 GPX7 GRAMD4 GRIA3 GRK6 GRSF1 GSDMA GSDMD GSDME GSN GUCD1 GUCY1B1 GUSB GZMA HAAO HAPLN3 HARS1 HDAC11 HDAC5 HDAC9 HDDC3 HEATR6 HEBP2 HECTD2 HELB HELZ2 HEXB HEY2 HIC1 HIF1A HIPK2 HIVEP1 HIVEP2 HLA-DMA HLA-DRA HMGN1 HMGN3 HMGN5 HMGXB3 HNRNPA1 HNRNPA3 HNRNPF HNRNPH2 HNRNPM HNRNPU HNRNPUL1 HPRT1 HPSE HR HRH1 HS3ST1 HSD17B11 HSH2D HTR3E HTR7 HYAL2 ICA1 ICAM5 ICOS ID1 ID3 IDO1 IDO2 IER3 IFI30 IFI35 IFI44 IFI44L IGF1 IGSF9B IKBKG IL10 IL12RB2 IL17RB IL18 IL18RAP IL1A IL1B IL1R1 IL1RAP IL20RA IL22RA2 IL27 IL2RA IL2RB IL36G IL6 IL6R IL7R ILF2 IMPACT INF2 ING1 INPP5A INPP5F INSIG1 INSR IRAK2 IRF5 IRGQ ISG20 ISYNA1 ITGA4 ITGA5 ITGA6 ITGAM ITGB2 ITGB5 ITGB8 ITIH5 ITM2A ITM2C ITPR1 JAM2 JAM3 JAML KANK2 KARS1 KAT2B KAZN KCNH4 KCNJ10 KCNJ2 KCNK6 KCNN4 KDM1A KDM7A KIAA0930 KIF19 KIF1A KL KLC4 KLF11 KLF3 KLF5 KLF8 KLHL8 KMO LAD1 LAG3 LAMA4 LCT LCTL LEPROTL1 LGALS3 LGALSL LIMA1 LIPA LIPG LMNA LMO2 LOX LPAR1 LPAR2 LPAR6 LPCAT3 LPL LRP3 LRP4 LRRC8D LRRK2 LTBP2 LY86 LY9 LYZ LZTS2 MAD2L2 MAF MAFG MAML3 MAN1A2 MAN2B1 MAP2K6 MAP3K5 MAP3K8 MAP4K3 MAP4K4 MAP7D3 MARS2 MATK MBOAT2 MBOAT7 MCM3 MCM5 MCTP1 MDFIC ME2 MECOM MEF2A MEFV MFGE8 MFSD8 MGST2 MGST3 MIER1 MINDY1 MKKS MLLT11 MMP12 MMP14 MMP15 MMP7 MOV10 MOV10L1 MPPE1 MPZL3 MRC1 MRPL39 MS4A7 MSC MSR1 MTCL2 MTFR1L MTHFD2 MTMR7 MXD4 MYADM MYO15A MYO1B MYO1G MYOF MYOZ1 NAAA NAB1 NAB2 NABP1 NADK NAGK NAV2 NAXE NCBP3 NCF1 NCK1 NCKAP1 NDP NDRG2 NDUFS7 NDUFS8 NEK6 NEK7 NELFCD NET1 NEURL1 NEURL3 NFKB2 NFKBIA NFKBIB NFKBIZ NHP2 NIBAN1 NIBAN3 NIN NINL NIPA1 NIT2 NKG7 NME7 NNT NOTCH4 NPAS2 NPLOC4 NPR2 NQO2 NRROS NSUN6 NTRK1 NTSR1 NUAK1 NUCB2 NUP210 NUP37 NUP62 OAS1 OCSTAMP ODAD1 ODAD4 OLFM4 OLFML2B OMG OPHN1 ORMDL2 OSBPL11 OSBPL3 OSBPL6 OSBPL8 OSGIN1 OTUB1 OTUD4 OTULIN P2RX4 P2RY2 P4HA3 PADI2 PADI4 PAK1 PALLD PALM2AKAP2 PAQR7 PARM1 PARP12 PARP15 PCBP1 PCCA PCF11 PCNX1 PDE11A PDE4B PDE5A PDGFB PDGFC PDIA4 PDIA6 PDLIM4 PEDS1 PELI1 PEX7 PFDN2 PFKFB3 PGM3 PGS1 PHACTR2 PHF10 PHF11 PHF2 PHLDB1 PHYHD1 PI3 PID1 PIGO PIK3AP1 PIK3C2A PIM1 PIP5K1A PITPNB PITPNC1 PITRM1 PIWIL2 PKD1 PKIG PLA2G15 PLAA PLAGL2 PLCL1 PLEKHA3 PLEKHG3 PLEKHM1 PLPBP PLVAP PLXDC1 PLXDC2 PLXNC1 PM20D1 PNPLA3 POFUT4 POGZ POLH POU6F1 PPA1 PPARG PPARGC1B PPBP PPIF PPIP5K2 PPM1A PPM1K PPP1R13B PPP1R16B PPP1R9B PPP2R5C PPT1 PRADC1 PRAM1 PRCP PRDX2 PRDX6 PRF1 PRKCQ PRNP PRPF38A PRPS1 PRR15 PRRG1 PRRG4 PSMA5 PSMB4 PSMD3 PSME1 PSTPIP1 PTCH1 PTGR1 PTK2B PTK6 PTPN18 PTPN6 PTX3 PYURF QSOX1 RAB29 RAB7B RAB8B RAD9A RAI14 RAMP2 RAP2A RAPGEF2 RASA2 RASA3 RASGRP2 RASGRP3 RASL10A RAVER1 RBBP8 RBM14 RCBTB2 RCOR1 RCSD1 RDH13 REEP4 RELB REM2 RFC5 RFTN1 RGS10 RGS16 RGS18 RGS19 RGS2 RIMKLB RIN3 RNF11 RNF114 RNF144B RNF157 RNF183 RP2 RRM1 RTF1 RTL5 RTP4 RUBCN RUNDC1 RUNDC3B RUNX3 RYBP S100A10 S100A4 S100PBP SACK1G SAMD4A SAMHD1 SCG3 SCIN SCN4A SDC3 SDHB SDR16C5 SEC23B SELENOP SELP SELPLG SEMA3C SEMA3F SEMA4A SEMA4D SEMA7A SERINC2 SERINC3 SERPINB1 SERPINB10 SERPINB9 SESN1 SETX SEZ6L2 SF3B2 SFN SGMS2 SGPP1 SGSH SGTB SH3D19 SH3PXD2B SHFL SIPA1L3 SLA SLBP SLC11A1 SLC12A6 SLC12A7 SLC18B1 SLC1A2 SLC1A3 SLC22A5 SLC23A2 SLC25A36 SLC25A53 SLC27A6 SLC29A2 SLC2A10 SLC2A4RG SLC39A10 SLC39A14 SLC39A8 SLC40A1 SLC41A1 SLC41A2 SLC45A1 SLC46A1 SLC46A2 SLC46A3 SLC47A1 SLC50A1 SLC5A10 SLC6A6 SLC71A1 SLC8B1 SLC9A9 SLCO4A1 SLIT3 SLPI SMAD6 SMAGP SMARCD2 SMG7 SMOX SMS SNAI1 SNRPB SNTB1 SNX5 SOCS3 SOCS7 SOD2 SORD SP140 SP6 SPARC SPG11 SPP1 SPRED1 SPRY2 SPSB4 SPTLC3 SRRT SRSF4 SS18 ST6GAL1 ST6GALNAC1 ST8SIA1 STAC2 STARD13 STARD3NL STARD9 STAT3 STAT5A STAT5B STAU1 STK17B STN1 STOM STON2 STRIP2 STT3B STX5 SUB1 SUCO SUGCT SUN2 SUSD4 SUSD5 SYNE3 SYNJ2 SYPL1 SYT12 SYT17 SYT4 SZRD1 TAF4B TAFA3 TAGAP TAGLN TAMALIN TANK TAPBPL TBC1D12 TBC1D4 TBC1D9 TBC1D9B TBK1 TCEA3 TCEAL1 TCEANC2 TCF7L2 TCN2 TCP11L2 TDRD10 TERF2IP TESPA1 TFAM TFRC TGM2 THBS1 THRA THRAP3 THY1 TIMELESS TIMP2 TIPE2 TLNRD1 TLR1 TLR6 TLR7 TM2D2 TM6SF1 TMEM119 TMEM143 TMEM164 TMEM170B TMEM171 TMEM181 TMEM204 TMEM236 TMEM243 TMEM25 TMEM268 TMEM47 TMEM71 TMEM94 TMIGD3 TMPRSS6 TMTC1 TMX4 TNFAIP3 TNFRSF18 TNFRSF21 TNFRSF8 TNFRSF9 TNFSF12-TNFSF13 TNFSF4 TNIP1 TNIP3 TNPO2 TNXB TOR1AIP2 TP53INP1 TPCN1 TPK1 TPMT TPST1 TRAF1 TRAF2 TRAF3IP2 TRAF3IP3 TRAPPC6A TRAT1 TREM2 TREML2 TREX1 TRIB2 TRIM21 TRPS1 TSC22D1 TSC22D3 TSKS TSLIG3C TSPAN15 TSPAN32 TSPAN5 TTC1 TTC13 TTC39C TTL TTYH3 TXNDC16 TXNRD1 TYMP UBA1 UBAC1 UBALD2 UBB UBE2D1 UBE2J2 UBE2L6 UBE2O UBE2V1 UBE2Z UBN2 UBQLN4 UBR1 UBXN2A UCP2 UGCG UPB1 UPK3A USP31 USP42 USP46 USP53 VAMP5 VASN VAT1 VAV1 VCL VGLL2 VIPR1 VPS37A VPS37B VPS8 VSIG4 VSIR VWA3B VWA5A VWA8 WBP2 WDFY2 WDR11 WDR59 WDR73 WNT10B WNT2B WNT8A WTAP XCR1 XPNPEP1 XPO1 YARS1 YIPF4 YPEL3 ZBP1 ZBTB34 ZBTB47 ZBTB5 ZC3H12A ZCCHC14 ZDHHC13 ZFP82 ZFYVE19 ZFYVE28 ZHX2 ZNF180 ZNF318 ZNF365 ZNF385A ZNF395 ZNF462 ZNF467 ZNF710 ZNRF1 ZW10 ZYX

Column: 12864_2016_3390_MOESM4_ESM.xlsx-LPSFam1effect-gene_name
Genes (7): ABHD17A ANAPC11 C19orf53 COG3 FEZF2 SF3B5 TOR4A

Column: 12864_2016_3390_MOESM4_ESM.xlsx-LPSFam2effect-gene_name
Genes (140): ABHD17A ACTR6 AKT2 ANKRD12 AP1M1 AP3D1 ARAF BAG6 BAHD1 BICD2 BSG CAPN1 CARM1 CASP8AP2 CBX3 CCNC CDC37 CDK7 CENPC CEP290 CEPT1 CHD1 CHERP CLPP CNOT3 COG3 COPE COX20 CRIPT CTBP1 CTDSPL2 CTIF DAPK3 DCUN1D1 DNAJB1 DPP9 EEF2 EMC10 ESD ETFB EXOSC4 FAR1 FBXL18 FBXO11 FBXO46 GATAD2A GLMN GTF2F1 HAUS6 HERC4 HNRNPUL1 HOOK3 ILF3 INTS1 KEAP1 KHSRP KIAA1586 KXD1 LMNB2 MAD1L1 MAP2K2 MBD3 MED16 MGAT4A MICU2 MRI1 MYNN MYO1C NACC1 NAPA NBN NCLN NCOR2 NR1H2 OCIAD1 OPA3 ORMDL1 OTUB1 OXR1 PACS2 PIGT PMS1 POLRMT PPP2R5A PPP4R3A PRKCSH PRRC2A PTBP1 PUF60 RAB11B RANBP3 RAVER1 RCC2 RELCH REXO1 RNF103 RPS6KA4 RSRP1 RTL6 SART1 SCAMP4 SCAP SF3B5 SIRT1 SLMAP SMARCA4 SMC5 SND1 SNX4 SP3 SRF SUPT5H SYMPK SZRD1 TAF13 TECR THAP5 THAP9 TM2D1 TOP2B TOR4A TRMT10B TSLIG1 TTC14 TTLL12 TXNDC9 UNC45A USP16 USP33 USPL1 VPS51 ZC3H18 ZDHHC8 ZMYM5 ZNF526 ZNF644 ZNF653 ZNF654 ZNF800 ZNF865
